Paper: PMC5129574
Gene lists read by software from the paper's tables and supplementary files (Rummagene). Names were converted to human gene symbols, whatever the organism studied; row order is not kept.

Column: CJP2-2-259-s011.xlsx-Sheet1-Unnamed_1
Caption: Table S3. Custom gene codeset used for NanoString gene expression analysis Custom gene panel designed for NanoString platform based gene expression analysis of total RNA derived from fresh frozen primary HGSC tumours. The gene panel primarily consists of STAT1 target genes in addition to a subset of immune cell phenotypic marker genes  Click here for additional data file
Genes (36): CCL5 CCL7 CD163 CD274 CD68 CD8A CFL1 CLTC CREB1 CXCL10 CXCL11 CXCL9 CXCR3 FOXP3 GUSB IFIT1 IFITM1 IFNAR1 IFNAR2 IFNG IRF1 IRF7 MAP3K7 MKNK1 MX1 MYD88 PDCD1LG2 PGK1 PTK2 PTPRC RIPK1 SF3A3 SOCS1 STAT1 TLR3 VSIR

Column: CJP2-2-259-s011.xlsx-Sheet1-Unnamed_8
Genes (38): CCL5 CCL7 CD163 CD274 CD68 CD8A CFL1 CLTC CREB1 CXCL10 CXCL11 CXCL9 CXCR3 FOXP3 GUSB IFIT1 IFITM1 IFNA2 IFNAR1 IFNAR2 IFNG IRF1 IRF7 MAP3K7 MKNK1 MX1 MYD88 PDCD1 PDCD1LG2 PGK1 PTK2 PTPRC RIPK1 SF3A3 SOCS1 STAT1 TLR3 VSIR
